Paper: PMC6037793
Gene lists read by software from the paper's tables and supplementary files (Rummagene). Names were converted to human gene symbols, whatever the organism studied; row order is not kept.

Column: 41598_2018_Article_28695.nxml--SYMBOL
Caption: for the qPCR were examined via microarray analysis. Samples were analyzed via the Illumina HumanWG-6_V2_0_R**3**  Genes differentially expressed at a significance level of P < 10−4 in the ANOVA over the four conditions: 1g-on-ground, 1g-in-flight, 1g-on-ground-in-flight simulation and hyper-g-inflight1 g in flight centrifugeASPHZNF512ATP6AP1LZNF680EBI2SLC30A1AASSANKFY1
Genes (7): AASS, ANKFY1, ASPH, GPR183, SLC30A1, ZNF512, ZNF680
